Paper: PMC4657037
Gene lists read by software from the paper's tables and supplementary files (Rummagene). Names were converted to human gene symbols, whatever the organism studied; row order is not kept.

Column: srep16889.nxml--Gene_symbol
Caption: reduced recurrence-free survival for the NAMSR+ patients in the training cohort (Fig. 2 and **Table 2**)  Cox proportional hazards regression of survival by NAMS statusHRKORJPNSWECAN
Genes (50): VARS1, ABI3BP, DEPDC7, SFN, RILPL2, GALNT7, VSIG10, SEC14L4, TBX2, GPX3, TOM1L2, TNS1, VCAN, RGCC, EGLN3, SERPINH1, COL5A1, ANKRD44, SLIT3, TSPAN5, MTARC2, ATL3, TMT1A, COL3A1, ZNF25, ANKRD29, PLAU, ADRB1, HLA-E, TTYH3, PCM1, RRM2, PLCB4, NCALD, PLEKHH2, TXNL1, ADAM12, MED20, ANGPT1, SPP1, IPO4, TACC1, RECK, ITGB4, TPPP, COXFA4L3, LIFR, ABCA8, EHF, BCHE
